Gene lists read by software from the paper's tables and supplementary files (Rummagene). Names were converted to human gene symbols, whatever the organism studied; row order is not kept.

Genes (2485): AACS, AATF, ABCA12, ABCB11, ABCB4, ABCC1, ABCC4, ABCD3, ABHD12B, ABHD17C, ABHD2, ABHD3, ABI3BP, ABL2, ABLIM2, ABR, ABTB3, ACAT1, ACBD3, ACO1, ACOT9, ACSL1, ACTG1, ACTG2, ACTL7B, ACTL8, ACTN1, ACVR1B, ACVR1C, ADA, ADAD1, ADAD2, ADAM19, ADAM28, ADAMTS17, ADAMTS2, ADAMTS9, ADAMTSL1, ADAMTSL3, ADAP1, ADAR, ADCY3, ADCY5, ADCY9, ADCYAP1R1, ADD2, ADD3, ADGRG2, ADGRG6, AFAP1, AFAP1L2, AFF1, AGBL1, AGBL4, AGK, AGMO, AGPAT2, AIFM1, AIMP2, AK3, AK5, AKAP1, AKAP19, AKAP6, AKIRIN2, AKR1B10, AKR1C3, AKTIP, ALDH1A2, ALG13, ALK, ALKBH2, ALKBH5, ALOX15, ALOXE3, AMBP, AMER2, AMIGO1, AMMECR1, AMOT, AMOTL2, AMPH, AMZ1, ANAPC1, ANKEF1, ANKRD13A, ANKRD27, ANKRD30A, ANKRD46, ANKRD7, ANKS4B, ANLN, ANO10, ANO3, ANO4, ANXA11, ANXA7, AOAH, AOX1, AP1M2, AP2A2, AP3B2, APBA2, APBB2, APOO, ARAP1, ARFGEF3, ARG2, ARHGAP10, ARHGAP15, ARHGAP18, ARHGAP26, ARHGAP45, ARHGAP6, ARHGAP8, ARHGEF26, ARHGEF33, ARID3B, ARL14EP, ARL6IP5, ARMC1, ARMC8, ARMH4, ARPC1B, ARPC2, ARPC5, ART5, ARX, ASB2, ASF1A, ASGR1, ASGR2, ASPHD2, ASXL3, ASZ1, ATAD3C, ATG101, ATG7, ATMIN, ATOSA, ATP10A, ATP10B, ATP11A, ATP11C, ATP2A3, ATP2C2, ATP6V1C1, ATP6V1C2, ATP8B4, ATP9A, ATXN7, AUNIP, AURKA, AURKC, AVEN, AZI2, AZIN2, B3GALNT2, B3GALT1, B3GAT2, B3GNT2, B3GNT4, B4GALT6, B4GAT1, BAALC, BAIAP2, BAIAP2L1, BAIAP2L2, BANK1, BANP, BARD1, BARHL2, BARX2, BAZ1A, BBS4, BBS9, BCAS3, BCL11B, BCL2L10, BCLAF3, BCO1, BCORL1, BEND7, BEX1, BEX3, BEX5, BHLHE40, BHLHE41, BHMT2, BICC1, BIK, BKGD, BLM, BLTP3B, BMAL1, BMP2K, BMP6, BMP7, BNC1, BNIP1, BOD1, BOLL, BORCS5, BORCS8, BPGM, BRAP, BRCA2, BRDT, BRI3, BRIX1, BRPF1, BTBD10, BTG4, BTRC, BUB1B, BUB3, C10orf71, C11orf16, C11orf65, C12orf75, C13orf42, C14orf39, C15orf61, C16orf46, C19orf38, C19orf67, C1orf146, C1orf210, C2, C2orf76, C3, C3orf80, C4orf50, C5, C5AR1, C5orf24, C5orf34, C5orf47, C5orf58, C6orf52, C7orf25, C8orf34, C9orf40, C9orf78, CA10, CABP7, CABYR, CACNA1A, CACNA1D, CACNA1H, CACNA2D3, CACNB4, CACNG5, CADM1, CALB1, CALD1, CALN1, CAMLG, CAMSAP1, CAND2, CAPN11, CAPN13, CAPRIN2, CARMIL1, CASP3, CASP7, CASS4, CAST, CATSPERD, CATSPERT, CBLN4, CBX5, CCDC117, CCDC121, CCDC125, CCDC127, CCDC141, CCDC146, CCDC15, CCDC150, CCDC160, CCDC171, CCDC177, CCDC178, CCDC181, CCDC187, CCDC25, CCDC27, CCDC59, CCDC6, CCDC60, CCDC63, CCDC69, CCDC73, CCDC88C, CCKBR, CCL20, CCM2L, CCNA2, CCNB1, CCNB2, CCNB3, CCNH, CCNI2, CCNJ, CCNO, CCNP, CCR3, CD109, CD163, CD200, CD36, CD38, CD63, CD84, CD9, CDA, CDC25B, CDC25C, CDC45, CDC6, CDC7, CDCA2, CDCA4, CDCA7L, CDCA8, CDH12, CDH13, CDH15, CDH17, CDH2, CDH4, CDHR2, CDK11B, CDK15, CDK5, CDK7, CDYL2, CELSR1, CEMIP2, CENPE, CENPH, CENPN, CENPP, CENPQ, CENPS, CENPU, CENPW, CEP128, CEP250, CEP295, CEP55, CERKL, CERS3, CFAP161, CFAP221, CFAP251, CFAP298, CFAP53, CFAP54, CFAP57, CFAP58, CFAP65, CFAP77, CFAP90, CFAP92, CFAP96, CFAP99, CFD, CFTR, CGN, CGREF1, CHAF1A, CHCHD7, CHEK1, CHFR, CHGA, CHIC2, CHM, CHRDL1, CHRM3, CHRNA3, CHRNA4, CHRNA5, CHRNE, CHST6, CHST7, CIAPIN1, CIART, CIMIP5, CIRSR, CISD1, CIT, CKB, CKMT2, CKS1B, CLCN3, CLCN4, CLDN10, CLDN18, CLEC16A, CLEC4C, CLEC4G, CLIC4, CLIP1, CLMB, CLPS, CLSPN, CLTA, CLUL1, CMC2, CMKLR1, CMTM3, CNBD1, CNDP1, CNKSR2, CNNM2, CNOT11, CNOT4, CNRIP1, CNTN5, CNTN6, CNTNAP2, CNTNAP4, CNTRL, COBLL1, COCH, COG5, COIL, COL17A1, COL22A1, COL28A1, COL5A1, COL6A5, COL6A6, COLEC10, COMMD8, COPRS, COPS3, COPS7B, COPS8, CORO2A, COX4I2, COX7A2L, COX8C, CPA1, CPA2, CPA6, CPAP, CPEB1, CPEB3, CPEB4, CPED1, CPLX4, CPNE4, CPNE9, CPS1, CPSF3, CPSF4L, CPT1C, CPVL, CR1L, CR2, CRABP1, CRB3, CREB5, CRISPLD1, CRMP1, CRTAM, CRY1, CRYBG1, CRYZ, CSE1L, CSF1R, CSMD1, CSMD2, CSRNP3, CSTF1, CSTF2, CSTF2T, CTCFL, CTF1, CTNND2, CTRB1, CTRB2, CTSC, CTTNBP2, CTU2, CUL1, CUL5, CUX2, CWC25, CXADR, CYP2C18, CYP46A1, CYP4B1, CYP4X1, CYSTM1, CYTH4, DAAM2, DAPP1, DAW1, DAZL, DBH, DCAF4L1, DCAF4L2, DCC, DCDC2, DCDC2C, DCHS2, DCLK2, DCP2, DCT, DCUN1D5, DDHD1, DDX10, DDX11, DDX31, DDX4, DDX43, DEDD, DEGS2, DENND11, DENND1A, DENND1C, DEPDC1B, DEPDC7, DES, DGAT2, DGKE, DGKI, DHX9, DIAPH2, DIRAS2, DLEC1, DLGAP1, DLGAP2, DLGAP5, DLL3, DLX5, DLX6, DMAC1, DMBT1, DMD, DMRT3, DMRTB1, DMRTC2, DNAAF11, DNAAF8, DNAH10, DNAH11, DNAH12, DNAH17, DNAH3, DNAH5, DNAH7, DNAH9, DNAI1, DNAI3, DNAI7, DNAJA1, DNAJA2, DNAJC1, DNAJC13, DNAJC15, DNMT1, DNMT3A, DNMT3B, DOC2B, DOCK11, DOCK2, DOCK8, DOK2, DOP1A, DPEP1, DPM3, DPP6, DPPA3, DPPA5, DPRX, DPYSL5, DRC10, DRC2, DRC7, DRG1, DSCAM, DSCAML1, DSCC1, DSE, DTL, DTNB, DTWD2, DTX2, DUSP10, DUSP22, DUSP7, DYNAP, DYNC1LI1, DYNC1LI2, DYNLT3, DYRK4, DYSF, DZIP1, E2F8, EAF1, EBAG9, EBF1, EBF2, EBF3, ECT2, EDA, EDAR, EDNRB, EEF2K, EFCAB10, EFCAB11, EFCAB6, EFHC2, EFNA5, EGFL6, EHMT1, EI24, EIF1B, EIF4E3, EIF4ENIF1, EIF5B, EIPR1, ELAPOR2, ELAVL2, ELFN1, ELMO1, ELMOD1, ELOF1, ELOVL2, ELOVL3, ELOVL4, ELOVL7, EMB, EMC2, EMILIN2, EML1, EML6, EMX1, EN2, ENG, ENTHD1, ENTREP1, ENY2, EOMES, EPB41L3, EPCAM, EPDR1, EPHA8, EPHB1, EPN2, EPRS1, EPSTI1, ERBB4, ERCC6, ERCC6L, ERFE, ERG28, ERI1, ERLN, ERMARD, ERO1B, ERP27, ERVW-1, ESCO2, ESRP1, ESYT3, ETFA, ETFRF1, ETV6, EXOC3L2, EXOSC3, EXOSC9, EXTL2, EYA1, EYA4, EYS, EZHIP, EZR, F13A1, F2, FAF1, FAM110C, FAM111B, FAM117A, FAM117B, FAM124A, FAM135B, FAM149A, FAM163B, FAM167A, FAM171B, FAM174B, FAM178B, FAM180A, FAM184A, FAM193A, FAM219A, FAM222B, FAM227B, FAM228A, FAM234B, FAM241A, FAM53A, FAM76A, FAM89A, FAM9B, FAM9C, FANCD2, FANCI, FARSB, FAT2, FBLN5, FBLN7, FBP2, FBXL22, FBXL7, FBXO15, FBXO16, FBXO25, FBXO27, FBXO45, FBXW12, FCHSD2, FDFT1, FDXACB1, FER, FER1L6, FERRY3, FEZF2, FGD3, FGD5, FGF13, FGF14, FGFR2, FH, FHIT, FIGLA, FIP1L1, FKBP4, FKBP6, FLI1, FLVCR2, FMN1, FMN2, FN1, FNDC4, FOLR1, FOXQ1, FOXR1, FRAS1, FRG1, FRMD3, FRMPD4, FSAF1, FSD1, FSD2, FST, FSTL4, FSTL5, FTCD, FUT2, FUT5, FUT8, FYRD1, G3BP2, GAB1, GAB2, GABARAP, GABBR2, GABPB1, GABRA2, GABRG2, GABRP, GABRR3, GAD1, GADL1, GALNT13, GALNT14, GALNT15, GALNT3, GALNT9, GAN, GAPDH, GARS1, GAS7, GATA3, GATA4, GATM, GBF1, GBX2, GCAT, GCH1, GCNT3, GDA, GDF9, GDI2, GDPD4, GFPT2, GFRA1, GFRA3, GGA2, GGACT, GGH, GINS2, GIT2, GJA3, GJA5, GJB1, GJC1, GKAP1, GKN2, GLB1L3, GLE1, GLIPR1, GLIS3, GLRA2, GLRX, GLYATL1, GMDS, GML, GNA14, GNG2, GNG4, GNPDA2, GOLM1, GOSR2, GPAT2, GPATCH1, GPATCH11, GPHA2, GPLD1, GPM6B, GPR137B, GPR156, GPR158, GPR160, GPR37, GPR39, GPR78, GPSM2, GPX7, GPX8, GRAMD2A, GRB10, GREB1L, GREM1, GRHL1, GRHL2, GRHL3, GRIA1, GRID2, GRID2IP, GRIK1, GRIK2, GRIK4, GRIN2B, GRIP1, GRM3, GRM5, GRM7, GRPEL1, GRPR, GRTP1, GSAP, GSDME, GSKIP, GSTA4, GSTM3, GSTM4, GTF2B, GTF3C2, GTPBP10, GTSF1, GUCY2D, GXYLT2, GYG1, H1-1, H1-3, H1-8, H2AC1, H2BC1, H2BC12, H3C8, H4C3, H4C9, HABP2, HABP4, HADHA, HAGH, HAP1, HAPLN3, HAUS8, HCCS, HCLS1, HDAC11, HDAC9, HDC, HDGFL1, HEATR1, HECW1, HENMT1, HERC5, HES6, HEXB, HEXD, HHAT, HHEX, HHIPL1, HHLA1, HHLA2, HIGD1C, HIPK4, HIVEP1, HJURP, HMCES, HMCN1, HMGA1, HMGB3, HNRNPA1, HOPX, HOXA1, HOXA13, HOXA3, HOXA4, HOXA7, HOXA9, HOXB7, HPF1, HPSE2, HRG, HRH2, HROB, HS6ST1, HSF2BP, HSF5, HSPA4, HSPA4L, HTR2A, HTR2C, HTR3C, HTR5A, HTR7, HVCN1, HYLS1, IAH1, ICAM1, ID1, IFI27, IFITM3, IFT25, IFT46, IGDCC3, IGF2BP1, IGF2BP3, IGFBP1, IGFBP3, IGFBP4, IGFBP7, IGFBPL1, IGSF10, IKBKE, IL16, IL1RAP, IL1RAPL1, IL1RAPL2, IL2RA, IL40, IL4R, IMMT, IMPA1, IMPA2, INA, ING3, INPP4B, INPP5D, INPP5F, INSC, INSIG2, INSM1, INTS8, INTS9, IP6K2, IQCB1, IQCJ, IQGAP1, IQGAP2, IQUB, IRAG1, IRAG2, IRF2BP2, IRF6, IRF8, ISCU, ISG20L2, ISL1, ISM2, ITGA4, ITGA6, ITGA8, ITGB1, ITGBL1, ITIH1, ITIH2, ITPK1, ITPKA, ITPR1, ITPRID1, IVNS1ABP, IWS1, JADE3, JAG1, JAG2, JAKMIP1, JARID2, JAZF1, JPH1, JPH2, JPH3, JRKL, KALRN, KASH5, KAT7, KATNAL1, KCMF1, KCNE4, KCNH7, KCNH8, KCNJ6, KCNK9, KCNQ3, KCTD10, KDF1, KDM1B, KDM7A, KDSR, KHDC3L, KHDRBS3, KHK, KIAA0319, KIAA0930, KIAA1549L, KIAA2012, KIF13B, KIF16B, KIF18A, KIF19, KIF20B, KIF23, KIF25, KIF26B, KIF2C, KIF3A, KIF3C, KIF4A, KIFAP3, KIFBP, KIT, KIZ, KLF5, KLHDC7A, KLHL1, KLHL17, KLHL24, KLHL35, KLHL7, KLHL8, KNL1, KPNA2, KPNA7, KPNB1, KRT17, KRT19, KRT36, KRTCAP3, LAD1, LAMA2, LAMA5, LAMP3, LANCL1, LARP4B, LATS2, LBH, LCMT1, LDB2, LDB3, LDHAL6A, LDHC, LDLRAP1, LEF1, LEO1, LHFPL3, LHPP, LHX2, LHX6, LHX8, LHX9, LIMA1, LIMD1, LIN28A, LIN28B, LIN7B, LINC02798, LINGO1, LINGO2, LLGL2, LMBRD1, LMNTD1, LMO1, LMO2, LMO7, LMOD3, LNPK, LNX1, LNX2, LOXHD1, LOXL2, LPAR1, LPAR3, LPCAT1, LPIN2, LRATD2, LRCH1, LRIG1, LRIG3, LRP1B, LRR1, LRRC1, LRRC28, LRRC37A3, LRRC38, LRRC3B, LRRC4, LRRC59, LRRC7, LRRC8C, LRRFIP1, LRRK1, LRRN4, LRRTM4, LTBP1, LTK, LYG2, LYPD1, LYPD4, LYPLAL1, M1AP, MAD2L1, MAEL, MAGEB1, MAGED1, MAGED2, MAGI2, MAIP1, MAL2, MALRD1, MALSU1, MAN1C1, MAOB, MAP2K1, MAP2K6, MAP3K13, MAP3K21, MAP3K6, MAP4K1, MAP7, MAP7D2, MAP7D3, MAPK4, MAPK6, MAPRE2, MARCHF1, MARCHF3, MARCHF7, MARCKSL1, MAS1, MAST1, MAST4, MASTL, MATK, MBD4, MBOAT2, MBOAT7, MBP, MBTPS1, MCFD2, MCMBP, MCTP1, MCTP2, MCU, MCUB, MDGA2, MED12L, MED13L, MED16, MED18, MED19, MED20, MED8, MEGF11, MEI1, MEI4, MEIOB, MEIOC, MFAP3L, MFHAS1, MFN2, MFSD2A, MGARP, MGAT1, MGAT4A, MGAT4C, MGAT5B, MGST1, MIA2, MICAL3, MICALL2, MIER2, MIMS2, MINAR1, MINDY2, MIOS, MITF, MLPH, MLYCD, MMGT1, MMP26, MN1, MNS1, MOBP, MOCOS, MOK, MON1A, MORC4, MOV10L1, MPP2, MPP7, MPZL3, MRAP2, MRC1, MROH2A, MRPS30, MRPS31, MRTFA, MSH3, MSH6, MSL3, MSR1, MSRA, MSX1, MSX2, MTERF3, MTFR2, MTHFS, MTIF3, MTMR6, MTMR7, MTOR, MTUS1, MUC16, MUC3A, MUSK, MVP, MXD1, MYBBP1A, MYBL2, MYBPC2, MYCBP, MYD88, MYH11, MYH13, MYH15, MYH16, MYH3, MYH7, MYH7B, MYL6, MYL7, MYO18B, MYO1E, MYO1H, MYO3B, MYOCOS, MYOF, MYRIP, MYT1L, N4BP3, NAA20, NAA35, NAA50, NAALAD2, NAALADL2, NACC2, NAGA, NALCN, NANOS1, NAT10, NAT2, NATD1, NAV3, NCAPG, NCAPH, NCEH1, NCF2, NCK2, NCOA3, NCOA4, NDE1, NDFIP2, NDRG4, NDUFA8, NDUFB11, NDUFS2, NDUFS5, NEB, NECAB2, NECAB3, NECTIN2, NEDD1, NEDD9, NEFH, NEFL, NEFM, NEIL3, NEK1, NEK2, NEK5, NEK6, NELL1, NEURL1, NEUROG1, NFATC1, NFATC2, NFE2L2, NFRKB, NFS1, NFXL1, NFYC, NGB, NGEF, NHERF1, NHS, NHSL1, NIPAL3, NKD2, NKIRAS1, NLGN1, NLRP11, NLRP12, NLRP13, NLRP14, NLRP2, NLRP4, NLRP5, NLRP7, NLRP9, NMNAT3, NMRK2, NOAZFP, NOB1, NOC3L, NOD1, NODAL, NOL4, NOL8, NOPCHAP1, NOX4, NPAS2, NPAT, NPC1, NPFFR2, NPL, NPM2, NPM3, NPNT, NR1D1, NR2C2AP, NR2E1, NR2E3, NR2F1, NR2F2, NR2F6, NR6A1, NRAP, NRG3, NRG4, NRIP1, NRIP3, NRN1, NRXN1, NRXN3, NSD2, NSDHL, NSF, NSUN5, NTAN1, NTM, NTN1, NTRK1, NTRK3, NUDCD1, NUF2, NUMB, NUP133, NUP35, NUP85, NUP88, NUP93, NXN, NXPH1, NXT2, OARD1, OCA2, ODC1, ODF2, OFD1, OIP5, OLFM4, OLFML1, ONECUT1, ONECUT2, OOEP, OOSP2, OOSP4A, OOSP4B, OPALIN, OPRM1, OR10G8, OR1E1, OR1N1, OR2AG2, OR2G6, OR2M3, OR2T10, OR2T11, OR2T2, OR2T27, OR2T29, OR2T3, OR2T34, OR2T35, OR2T4, OR2T7, OR3A1, OR51B5, OR51E1, OR52E6, OR52I2, OR52K2, OR52M1, OR7E24, OR8A1, OR8D1, OR8G1, OR8G3, OR8G5, OR8S1, OR9I1, ORC1, ORC5, OSBP2, OSBPL10, OSBPL1A, OSGIN2, OSR2, OSTF1, OTOGL, OTULIN, OTULINL, OTX2, OVCH1, OXNAD1, OXT, P2RX5, PACSIN2, PADI6, PAIP1, PAIP2B, PAK1IP1, PAK3, PALLD, PALM3, PALS1, PANX1, PAOX, PARL, PARP16, PARPBP, PATL2, PAX9, PAXIP1, PCCA, PCCB, PCDH15, PCDHGA8, PCGF1, PCGF3, PCGF6, PCID2, PCMT1, PCNA, PCNT, PCNX4, PCP4L1, PDCD2L, PDCD5, PDCL3, PDE10A, PDE1A, PDE1C, PDE3A, PDE4D, PDE6C, PDE8B, PDE9A, PDGFRL, PDHA1, PDLIM1, PDLIM2, PDPK1, PDXDC1, PDZK1, PEBP1, PEBP4, PECAM1, PECR, PEDS1, PER2, PFDN2, PFKFB4, PFKM, PFKP, PGAP2, PGCKA1, PGPEP1, PGPEP1L, PHACTR1, PHACTR2, PHACTR3, PHAF1, PHF13, PHF6, PHF8, PHLDB3, PIAS1, PIEZO1, PIGZ, PIH1D1, PIK3C2A, PIK3CD, PINX1, PIP4K2A, PIP4K2C, PITHD1, PITPNB, PITRM1, PITX1, PITX2, PIWIL1, PIWIL2, PIWIL3, PJA1, PKD1L2, PKD1L3, PKHD1, PKN3, PLA2G12B, PLA2G4C, PLA2G4F, PLB1, PLCB1, PLCE1, PLD5, PLD6, PLEK2, PLEKHA5, PLEKHA7, PLEKHB2, PLEKHD1, PLEKHG3, PLEKHJ1, PLIN5, PLPP2, PLPP7, PLPPR1, PLXNA4, PLXNC1, PNLDC1, PNPLA2, PNPLA7, POC5, POFUT1, POLA1, POLB, POLR3A, POLR3C, POLR3G, PON1, POU3F2, POU4F1, POU6F2, PPA1, PPARGC1A, PPEF1, PPFIBP2, PPIL4, PPL, PPM1F, PPM1H, PPP1R12B, PPP1R15B, PPP1R36, PPP1R3A, PPP1R3D, PPP1R7, PPP2R1B, PPP2R2B, PPP2R2C, PPP2R5A, PPP2R5C, PPP3R1, PPP4R2, PPRC1, PPTC7, PPY, PRC1, PRDM10, PRDM15, PRDM16, PRDM7, PREX1, PRICKLE2, PRIM2, PRKAG2, PRKAR1B, PRKAR2A, PRKAR2B, PRKCG, PRKD2, PRKDC, PRKG1, PRL, PRLHR, PROK2, PROS1, PROSER1, PRPF18, PRPH, PRR16, PRR23E, PRR3, PRR32, PRR5, PRR5L, PRRG1, PRSS16, PRSS2, PRSS21, PRTFDC1, PRTG, PRUNE2, PSEN1, PSMC5, PSMD10, PSMD6, PSME2, PSMG1, PSMG3, PSMG4, PSTK, PSTPIP1, PTAFR, PTCHD1, PTF1A, PTGES3, PTH2R, PTK2B, PTN, PTPN13, PTPN3, PTPN5, PTPRE, PTPRG, PTPRR, PTTG1, PUS7, PXK, PXYLP1, QSER1, R3HDM4, RAB25, RAB27A, RAB27B, RAB31, RAB34, RAB38, RAB6B, RABEP1, RAC2, RACGAP1, RACK1, RAD1, RAD51, RAD54B, RADIL, RAE1, RAMP1, RANBP6, RAP1B, RAP1GAP2, RAP2B, RARB, RARS1, RASA3, RASGEF1A, RASGRF2, RASGRP1, RASGRP3, RASL10A, RASSF3, RASSF5, RAX2, RBBP8, RBM11, RBM18, RBM44, RBM46, RBMS3, RBMX2, RBP1, RBPMS2, RCAN2, RCBTB2, RCCD1, RCN2, RDH11, RDX, REC114, REDIC1, RELN, RERG, RERGL, REXO2, RFC3, RFC5, RFESD, RFLNB, RFTN1, RGN, RGS14, RGS2, RGS22, RHNO1, RHPN2, RIGI, RIIAD1, RIMBP2, RIMKLA, RIN3, RIOK1, RIOK3, RIOX2, RIT2, RLIG1, RLN2, RMC1, RMDN3, RNASET2, RND1, RNF111, RNF114, RNF125, RNF128, RNF14, RNF144B, RNF152, RNF157, RNF17, RNF182, RNF187, RNF20, RNF212, RNF34, RNF38, ROBO2, ROBO4, ROCK2, ROPN1L, ROS1, RPA1, RPAP2, RPF1, RPGRIP1, RPH3A, RPL10, RPL13, RPL13A, RPL14, RPL17, RPL18, RPL18A, RPL19, RPL24, RPL27A, RPL35A, RPL39L, RPL4, RPL41, RPL5, RPL6, RPL7L1, RPL8, RPLP1, RPLP2, RPN2, RPP30, RPS15, RPS15A, RPS16, RPS4X, RPS6KC1, RPS7, RPUSD4, RRAGA, RRAGB, RRAGC, RRAS2, RRM2, RS1, RSF1, RSPH9, RSPO2, RSU1, RTCA, RTKN2, RTP1, RTRAF, RUBCNL, RUMY4, RUNDC3B, RWDD4, RXFP1, RYR1, RYR3, S100A10, S100Z, SACK1F, SALL3, SALL4, SAMD12, SAMD3, SAMD4A, SAMHD1, SAMTOR, SAP130, SARDH, SASS6, SAT2, SATB1, SAXO1, SAXO6, SCAMP2, SCAPER, SCARA5, SCARF1, SCEL, SCGB3A2, SCML2, SCN1A, SCN5A, SCX, SDS, SEC11A, SEC14L3, SEC14L6, SEC22A, SEC24A, SEC31A, SECTM1, SELENOS, SEMA3E, SEMA7A, SENP8, SEPTIN3, SEPTIN8, SERAC1, SERBP1, SERINC1, SERPINB5, SERPINE2, SERPINF1, SERPINH1, SERPINI1, SERPINI2, SESN1, SETD3, SF3A3, SF3B4, SFXN3, SGCZ, SGF29, SGMS2, SGO1, SGO2, SGSM1, SH3BP4, SH3GL2, SH3GL3, SHANK2, SHB, SHCBP1, SHD, SHE, SHISA7, SHISA8, SHLD1, SHTN1, SIAH3, SIGLEC10, SIGLEC11, SIRAL1, SIRAL2, SIRT7, SIX1, SKA1, SKA3, SKAP2, SKI, SKIC3, SKOR1, SKOR2, SLA2, SLAIN1, SLBP, SLC10A4, SLC12A8, SLC13A3, SLC13A4, SLC14A1, SLC14A2, SLC15A1, SLC16A1, SLC17A7, SLC22A2, SLC24A4, SLC25A11, SLC25A19, SLC25A31, SLC25A33, SLC25A48, SLC26A2, SLC26A6, SLC26A8, SLC27A2, SLC28A3, SLC29A4, SLC2A10, SLC2A5, SLC2A8, SLC2A9, SLC30A8, SLC35D4, SLC35F1, SLC35F2, SLC35F4, SLC35G1, SLC35G2, SLC36A1, SLC37A1, SLC38A8, SLC39A10, SLC39A11, SLC39A12, SLC39A14, SLC39A4, SLC39A8, SLC3A1, SLC41A2, SLC43A3, SLC4A1AP, SLC4A7, SLC5A11, SLC5A5, SLC60A1, SLC66A3, SLC6A11, SLC6A12, SLC6A17, SLC6A3, SLC6A5, SLC6A6, SLC7A11, SLC7A2, SLC7A7, SLC7A9, SLC9A6, SLC9A9, SLCO1A2, SLCO2A1, SLCO4A1, SLFN12, SLIT1, SLIT3, SLU7, SLX9, SMAGP, SMAP2, SMC1A, SMC1B, SMC3, SMIM12, SMKR1, SMPD3, SMS, SMYD2, SMYD3, SNAI3, SNAP29, SNAP91, SNCAIP, SNRPD3, SNTG2, SNX10, SNX11, SNX5, SNX9, SOCS2, SOHLH1, SOHLH2, SORBS1, SORCS3, SOWAHC, SOX1, SOX15, SOX30, SPAG5, SPAG6, SPATA16, SPATA2, SPATA3, SPATA31F3, SPATA6L, SPATA7, SPC25, SPDL1, SPDYC, SPECC1, SPG21, SPINK2, SPINT1, SPMIP2, SPO11, SPOCK3, SPON1, SPR, SPTB, SQOR, SRP68, SRPK1, SRPRB, SRPX, SRSF10, SSUH2, SSX2IP, ST14, ST8SIA1, STAB2, STAG2, STAG3, STAU1, STC1, STEAP1B, STK17B, STK24, STK31, STK32B, STK39, STMN1, STON2, STOX1, STPG1, STPG4, STRBP, STX18, STX2, STX6, STX8, STXBP6, SUDS3, SUGCT, SULT2B1, SUMO4, SUPT16H, SUPT20HL2, SUPT3H, SUPV3L1, SURF2, SV2B, SVEP1, SWAP70, SYCP2, SYCP2L, SYCP3, SYN2, SYNGR3, SYNJ1, SYNJ2BP-COX16, SYNM, SYSRN, SYT14, SYT16, SYT17, SYT2, SYT5, SYTL2, SYTL3, TACC2, TACC3, TACR3, TAF12, TAF4B, TAF5, TAF5L, TAF7, TAF9, TAF9B, TAFA4, TAMM41, TARS3, TAX1BP1, TBC1D1, TBC1D2, TBC1D23, TBC1D30, TBC1D31, TBC1D32, TBL1X, TBPL2, TBX18, TBX5, TCEAL2, TCEAL3, TCEAL8, TCEAL9, TCERG1L, TCF20, TCF3, TCF7, TCHP, TCL1A, TCOF1, TCP11, TDP1, TDRD1, TDRD10, TDRD12, TDRD15, TDRD5, TDRD6, TDRD9, TDRKH, TECTA, TEK, TEKT5, TENM1, TENT4A, TENT4B, TENT5B, TENT5C, TERB1, TESC, TESMIN, TET3, TEX10, TEX14, TEX15, TEX30, TFAP2A, TFAP2B, TFAP2C, TGFA, TH, THAP1, THBS3, THNSL1, THRB, THRSP, THSD4, THSD7A, THYN1, TIAM1, TICRR, TIMD4, TIMP1, TIPIN, TJP3, TKTL1, TLCD1, TLE1, TLE4, TLE6, TLE7, TLL1, TLN2, TLR7, TMC5, TMCC1, TMCC2, TMCC3, TMEFF2, TMEM108, TMEM120B, TMEM125, TMEM131L, TMEM132D, TMEM14B, TMEM150A, TMEM150C, TMEM163, TMEM171, TMEM176B, TMEM192, TMEM221, TMEM232, TMEM243, TMEM25, TMEM255B, TMEM54, TMEM63C, TMEM80, TMEM98, TMOD1, TMOD2, TMPRSS11E, TMPRSS15, TMSB10, TMTC2, TNIK, TNN, TNNI3, TOB1, TOGARAM2, TOMM34, TOMM70, TOP1MT, TOPAZ1, TOR3A, TOX2, TP53I3, TP63, TPK1, TPM3, TPM4, TPO, TPRG1, TRAF2, TRAF3, TRAF3IP2, TRAF5, TRAFD1, TRAK1, TRAM2, TRAPPC10, TRAPPC2B, TRAPPC3, TRAPPC8, TRAPPC9, TRIL, TRIM26, TRIM29, TRIM36, TRIM42, TRIM58, TRIM60, TRIM71, TRIM77, TRIP12, TRIP13, TRIP6, TRMT44, TRMT6, TRNT1, TROAP, TRPA1, TRPC4AP, TRPC5OS, TRPC7, TRPM5, TRPV6, TSC2, TSG101, TSPAN15, TSPAN18, TTC29, TTC39A, TTC6, TTK, TTLL12, TTLL4, TUBA1A, TUBA1C, TUBA4A, TUBA4B, TUBB, TUBB8, TUBB8B, TUBGCP3, TUBGCP4, TULP3, TUNAR, TUSC2, TXLNG, TXNRD1, TYW3, UACA, UBAP2, UBE2A, UBE2C, UBE2E2, UBE2F, UBE2H, UBE2W, UBFD1, UBL4B, UBLCP1, UBXN11, UCHL1, UCHL3, UCMA, UCP2, UGCG, ULK4, UMODL1, UNC13C, UNC13D, UNC45A, UNC5B, UNG, UNKL, UPB1, UPF3B, USB1, USH2A, USP18, USP2, USP20, USP35, USP36, USP45, USP50, USP9X, UTP14A, UTP4, UTS2B, VAMP8, VANGL2, VAV3, VCAN, VCP, VEPH1, VIM, VPS18, VPS35L, VPS37A, VPS37C, VRK1, VRTN, VSTM4, VWC2, WARS1, WDCP, WDFY4, WDR1, WDR38, WDR41, WDR45B, WDR47, WDR49, WDR5, WDR7, WDR72, WDR75, WDR76, WDR86, WDSUB1, WEE2, WIPF2, WLS, WNT5B, WSCD1, WWC3, WWOX, XDH, XG, XIRP2, XK, XKR8, XPOT, XRCC4, XYLB, XYLT1, YBX2, YEATS2, YIPF1, YPEL1, YPEL5, YTHDF1, YY2, ZAR1L, ZBBX, ZBTB18, ZBTB20, ZBTB33, ZCCHC18, ZCCHC2, ZCCHC7, ZCWPW1, ZDHHC14, ZEB2, ZFAND2A, ZFAND3, ZFP64, ZFR2, ZFYVE9, ZHX3, ZIC1, ZIC3, ZIC5, ZKSCAN1, ZMAT3, ZMYND19, ZNF143, ZNF146, ZNF200, ZNF215, ZNF227, ZNF256, ZNF260, ZNF267, ZNF275, ZNF277, ZNF280B, ZNF285, ZNF292, ZNF302, ZNF318, ZNF416, ZNF473, ZNF501, ZNF511, ZNF514, ZNF532, ZNF534, ZNF540, ZNF560, ZNF569, ZNF57, ZNF571, ZNF578, ZNF652, ZNF689, ZNF696, ZNF708, ZNF710, ZNF716, ZNF732, ZNF737, ZNF746, ZNF799, ZNF804B, ZNF827, ZNF879, ZNF883, ZNF93, ZP1, ZP2, ZP3, ZP4, ZSCAN16, ZYG11A, ZZZ3
Column: 41467_2024_51185_MOESM4_ESM.xlsx-SU_Data_2-Unnamed_73; 41467_2024_51185_MOESM6_ESM.xlsx-SU_1D-Differentially_expressed_genes_between_Group_1_and_Group_2_secondary_follicles

Genes (661): ABCA8, ABCB8, ABCF2, ABHD4, ACOT13, ACSBG2, ACSF2, ADA2, ADAMTS12, ADAMTS5, ADCY1, ADGRG1, ADHFE1, ADRA2A, AGER, AGO3, AHCY, AIG1, AKAP12, ALDH2, ALKAL2, ALOX5, AMH, AMHR2, ANKRD18A, ANKRD22, ANTXR1, ANXA3, ANXA4, APBB1, APOBEC3C, APOBEC3G, APOL6, APPL2, ARFGAP2, ARGLU1, ARHGEF40, ARHGEF6, ARID5B, ARMC12, ARMCX2, ARPIN, ART3, ASB13, ASPSCR1, ASS1, ASTN1, ATG2A, ATP1A1, ATP2B4, ATP6V0A4, ATP6V0E2, ATRAID, AVIL, B2M, B3GNT7, BACE2, BCL2, BEX1, BEX3, BIN1, BIRC3, BMI1, BMP3, BMPR2, BPIFC, BTG2, BTN3A1, BTN3A2, C11orf96, C17orf100, C1QTNF3, C1QTNF7, C1orf141, CA1, CA11, CALD1, CAP2, CAPN6, CAPNS1, CARD16, CARD8, CASKIN1, CASP4, CAV2, CAVIN1, CBX6, CCDC134, CCDC157, CCDC187, CCDC63, CCK, CCNG1, CCNJL, CD276, CD300LB, CD44, CD63, CD99L2, CDC25A, CDK10, CDK11B, CDO1, CEACAM5, CFAP184, CFAP263, CFAP70, CFAP91, CFHR1, CHCHD5, CHD7, CHEK2, CHGB, CHST15, CHST2, CHST8, CIITA, CLDN1, CLIC1, CLIC6, CMTM7, CNN3, COL5A2, COL6A1, CPE, CREB3L2, CRYAB, CRYL1, CTNNAL1, CTPS2, CTSK, CTSL, CTSO, CUBN, CYP3A4, CYP3A5, CYYR1, DAB2, DAG1, DAND5, DAPK1, DCAF10, DCTN1, DDAH2, DDIT3, DDX60, DDX60L, DENND2A, DGKH, DHRS7, DHTKD1, DHX35, DHX8, DLL1, DMC1, DNAAF9, DNAI4, DNAJB4, DOC2A, DOCK2, DPCD, DPYD, DRC8, DSC3, DSE, DSEL, DSP, DTX3L, DYNC2I2, DYNLRB2, DYNLT3, ECE1, EDNRB, EFEMP1, EFNB2, EFS, EGR3, EHD2, EID1, EIF2B5, ELF4, EMC10, EMX2, EPCIP, EPDR1, EPYC, ERAP2, ESPNL, ETFBKMT, EVI2A, EXOSC4, EYA4, FADS2, FAM13C, FAM153A, FAM217A, FBXO31, FBXO4, FBXO6, FBXW2, FGF12, FILIP1L, FKBP7, FKRP, FMO4, FNBP4, FOXL2, FRMD8, FRRS1L, FRY, FSCN1, FSD1, FSIP2, FUT9, GADD45G, GALK2, GARIN1A, GAS6, GASK1B, GATA4, GATA6, GATM, GBP1, GBP5, GCM2, GCSAML, GDF2, GDF3, GDPD1, GET3, GHR, GJA1, GJB3, GLIPR2, GLRB, GOLM2, GPC4, GPC5, GPM6A, GPR108, GPR183, GPR22, GPRASP1, GPRASP2, GPRIN3, GPX1, GPX2, GPX7, GPX8, GRIK1, GRK5, GSPT2, GUCY1A1, GUCY1A2, GUCY1B1, H2BC3, HEBP1, HEG1, HELZ2, HES1, HEYL, HIF1AN, HLA-A, HLA-B, HLA-C, HLA-E, HMGN3, HNMT, HNRNPA1, HOMEZ, HOXD3, HPSE, HS3ST1, HS3ST3A1, HS3ST3B1, HSBP1L1, HSP90AA1, HSPA1A, HSPB8, IDS, IFI27L2, IFI44L, IFIT5, IFITM1, IFITM2, IFITM3, IFNGR2, IGFBP5, IGSF11, IL18, IL6R, IQANK1, IQCF2, IQGAP2, ITFG1, ITGA2, ITM2B, ITPR2, IVNS1ABP, JRKL, JUNB, KCNAB3, KCNE3, KCNK1, KIAA0513, KIF1A, KIF2A, KIR2DL1, KL, KLF8, KLHDC8A, KLHDC8B, KLHL13, KLHL27, KLRC4, KLRC4-KLRK1, KLRK1, LACTB, LAMA1, LAMP5, LAPTM4A, LASP1NB, LAYN, LCNL1, LDLR, LDLRAD4, LGALS3, LGR4, LILRA5, LIN7A, LIPH, LOXL4, LPAR6, LPP, LPXN, LRP10, LRRC20, LRRC37B, LRRN2, LSR, LYG1, LYPLA2, MAFB, MAGED2, MAGOHB, MAML1, MAMLD1, MAP3K5, MAP3K7, MAPKAPK3, MARCHF11, MARCHF4, MCF2L, MCFD2, MESP2, METTL1, MFN1, MGARP, MGP, MIEN1, MINAR1, MIS12, MKX, MMP16, MMP27, MOBP, MORN4, MRC2, MRPL11, MRPL37, MSI2, MT-ND1, MT1E, MTCL3, MTHFD1, MTX1, MVD, MYBL2, MYC, MYCN, MYL9, MYLK4, MYO10, MYOZ2, N4BP2L1, NAV1, NBDY, NDP, NDRG4, NEDD9, NFE2L1, NFE2L2, NFKBIE, NLRC5, NOTCH1, NOX4, NR0B1, NR1H4, NRBP2, NRP2, NSMCE1, NUDT17, OR6Q1, ORAI3, OSGIN1, OVGP1, P2RX4, PAGE4, PARD3B, PARD6G, PARM1, PBLD, PCP4, PCYT1B, PDGFC, PDK4, PF4, PFKM, PGRMC1, PHGR1, PKIA, PLAAT4, PLEKHA2, PLEKHA6, PLEKHG2, PLEKHG7, PLEKHH1, PLP2, PLPP5, PLS3, PLSCR1, PLXDC2, PLXNA2, POLR2M, PON2, PPIP5K1, PPP1R1A, PPT1, PRH1, PRKACB, PRKAR2B, PRR15, PRR3, PRRX1, PRSS23, PSMB8, PSME2, PTBP3, PTCH1, PTGDS, PTGER2, PUDP, PXMP4, PYCARD, PYGB, RAB13, RAB3B, RAB9B, RAD51AP1, RAET1E, RANBP3L, RAP2B, RASL11A, RASL12, RASSF5, RB1, RBP1, RCN1, REL, RELB, RELL1, RETSAT, RFC3, RFX5, RFX8, RGN, RHBDD1, RHBDD3, RHOBTB1, RIPK1, RIPOR1, RNF5, RNFT1, RPL22, RPL23, RPL27A, RPRM, RPS25, RPS27, RPS29, RSPH4A, RUNX1T1, RWDD2B, S100A13, S100A16, S100A6, S1PR1, SAT2, SBDS, SCAND1, SCD, SCG5, SCGN, SDC2, SDC4, SDHD, SERPINE2, SERPING1, SERPINH1, SETD1A, SETD7, SFRP4, SGPL1, SH3BGRL, SHFL, SKA3, SLAMF8, SLC16A1, SLC16A4, SLC16A5, SLC16A9, SLC22A17, SLC22A5, SLC25A24, SLC27A6, SLC2A14, SLC30A3, SLC37A1, SLC38A1, SLC40A1, SLC46A3, SLC4A1AP, SLC9A5, SLITRK4, SLN, SMCR8, SMO, SMS, SNAP25, SNCA, SOCS5, SOWAHC, SP100, SPATA13, SPDYE3, SPINK13, SRARP, SRPX, SRSF10, SSTR3, STAC2, STAT6, STEAP2, STMN3, STON1, SULT1C4, SUSD3, SUSD6, SYDE2, SYNGR1, SYNGR4, TAC1, TAS2R14, TAS2R3, TAS2R31, TAS2R4, TBCA, TBL2, TCEAL2, TCEAL3, TCEAL6, TCEAL7, TCEAL8, TCEAL9, TEX48, TGIF1, THAP3, TIA1, TIAL1, TIMP1, TIMP3, TLR4, TM4SF1, TMED10, TMEM120A, TMEM81, TMEM98, TMLHE, TMSB10, TMSB4X, TMTC3, TNFSF4, TNNI3, TNS4, TOP6BL, TOR1AIP1, TOX, TPGS1, TRABD2A, TRERF1, TRIB2, TRIM22, TRIM35, TRIM4, TRIM47, TRIM50, TRIQK, TRPC1, TSHZ1, TSLIG3A, TTC8, TTLL3, TTLL7, TUBA1A, TUNAR, TWNK, UBASH3B, UNC80, UQCC1, USP33, USP51, VASH1, VASN, VEGFA, VIM, VPS26C, VPS72, VSTM4, WDR19, WFDC13, WIPF3, WNT2B, WNT6, WT1, XK, XPOT, XPR1, YAP1, ZBED11, ZBTB20, ZBTB4, ZC3HAV1, ZCCHC3, ZDHHC3, ZKSCAN7, ZNF260, ZNF286A, ZNF32, ZNF420, ZNF442, ZNF511, ZNF512, ZNF621, ZNF624, ZNF630, ZNF763, ZNF789, ZNF844, ZSCAN31, ZSCAN32, ZSWIM5
Column: 41467_2024_51185_MOESM4_ESM.xlsx-SU_Data_4-Unnamed_9; 41467_2024_51185_MOESM6_ESM.xlsx-Figure_3B-Unnamed_9; 41467_2024_51185_MOESM6_ESM.xlsx-SU_4C-child_primordial_vs_intermediate_full_set

Paper: PMC11339373 (part 1 of 11)
